Source: Rummagene, which extracts columns of genes from supplementary tables. Genes are given as human symbols even where the study used another organism, and not in the table's order.

Genes (37): AMPD2 APOL6 LUM TAS2R19 SULF1 DUSP2 JCAD TRPM7 FLRT2 PM20D2 SSH1 INHBB RBM33 C1orf198 ZNF263 ELF3 KRT81 CLDN2 IGSF10 PCDH1 DEPTOR ZNF687 PHYHIP CCDC8 PCDH10 AKR1B10 IGF1R MUC5AC MATCAP1 CPLX2 MUC5B APOB ST6GALNAC5 FLT1 JPH2 COL6A3 WNT7B
Column: msystems.01647-24.nxml-TABLE_1-Group

Genes (45): PDGFRA CCNF ZWINT TGFBR1 SETD1A RAD54B IRS1 SHCBP1 ITGAV POLQ ASPM BIRC5 RNF168 NSD3 MCM2 MKI67 DBF4 H2AX PIK3R1 CHAF1A ANLN RIF1 KAT6A ATAD2 MYBL2 HJURP TK1 F11R RFC2 CDCA5 BRD7 CENPF FOXM1 CDH2 SGO2 CCND2 H2BC21 NSD2 H1-2 ATAD5 SACK1D E2F1 SPAG5 BLM LMNB2
Column: msystems.01647-24.nxml-TABLE_2-Group

Genes (18): SNRPF WEE1 KIF15 KIFC1 GEMIN2 RAD51AP1 MCM7 MCM6 TPX2 UBE2T CLSPN SYNCRIP SACK1D SPAG5 MYBL2 GAR1 TP53 SHCBP1
Column: msystems.01647-24.nxml-TABLE_3-Group

Genes (201): ANLN TNFAIP2 SVEP1 SYNCRIP AP3M2 POLR3B DUSP16 STAG1 TNFAIP3 MSL2 COL6A3 TET2 ATL3 ELK4 PM20D2 USP6NL FNDC3A SLC25A24 PLAG1 SYNE2 DGKI MKI67 TNFAIP8 MANEA RALGPS2 CCDC34 SERPINB9 NAV1 FIGN FAM156B DSP PDGFRA IRS1 MCOLN2 UNC5B SACS MBNL2 PVR THAP5 CCDC8 TEF BLM DENND1A CRISPLD2 SOX4 PPP2R3A ELAPOR2 BRD7 SLC7A5 ATP2B4 TOR1AIP1 CARD11 SLC7A11 RNF169 MGA PIK3R1 CHML RICTOR FGD4 CCP110 NPTXR NIBAN1 AZI2 DISP1 STK10 ANKRD50 ZNF675 RBM41 AMIGO2 ASPM CSGALNACT2 PTX3 GALNT4 ENPP1 B4GALT5 TFDP2 FADS2 MIER2 CDK19 LRFN4 DHRS3 POLQ THEMIS2 ZBTB10 MAP1A PIAS4 CHAF1A SLFN5 SACK1D ZC3H12C PDZRN3 HERPUD1 PHLDA3 SAMD9 MFHAS1 SPECC1 ZSCAN29 ASNSD1 CCNT1 BBX RPP14 ARHGAP12 AHNAK2 ZBTB41 MBD5 ARID2 F11R CHD7 MDFIC ZBTB38 ZFP69B ASXL2 ABTB3 PLEC CCDC82 EPG5 ZFP62 FSAF1 RABEP1 ZMYM1 C9orf72 CENPF PCNX3 ADAMTS8 ATAD2 ZSCAN12 PDE4D WDR43 TANC2 SSX2IP MDC1 NSL1 NCEH1 VPS18 PUS7L MAPK6 MTDH NBPF1 ZFP14 KAT6A H2AC8 ATAD5 ANKRD12 TCERG1 MECOM WDR81 NHSL1 UBTD2 ZBTB6 NRP2 PHF3 BTBD7 TGFBR1 TENM3 CDV3 LONRF1 PGAP1 TMTC2 CHSY3 MIS18BP1 ANGPTL4 GEN1 SETD1A SMCR8 DNAJB14 NSD3 PCDH18 GAB1 GPR85 NRIP1 CDH2 PRKG1 IFNAR1 KCTD15 NFATC3 IBTK PCDH7 LGALS3BP ITGAV DDIT4 VLDLR APOLD1 LRCH3 ZFHX4 AFG2A RNASEH1 PRDM1 NCKAP5 CSNK1G3 FBLN2 BRI3BP APOL6 BRD3 SYNPO2 HDAC4 RASGRF2 ZNF621 LATS1 BMP4 PHF2 CEBPZ
Column: msystems.01647-24-s0001.docx-0-Gene

Genes (195): NCKAP5 ARHGAP24 NAA50 TSKU SLC7A5 ASPM E2F1 GAL3ST1 PODNL1 ZFP69B NFIC ZCCHC14 PODXL CHAF1A PDCL SOX11 NRIP1 PLEKHO2 BRI3BP RTKN2 UNC13D GEN1 PDSS2 FIBIN FRY HJURP SYNE2 PTX3 ATF7IP SEMA6D DBF4 SACS RERE GGT1 H2BC21 ASB13 BLM TFAP2A ZWINT CCDC34 TRMT13 LGALS3BP ABTB3 NCEH1 BIRC5 SYNGR2 SCG2 ZNF70 TCIM DISP1 TNC TRANK1 PLEKHA6 KLF9 MEIS2 TWIST1 MUC5B MX1 RIF1 FOXE1 GALNT4 ITGB8 GADD45B SYT1 OSGIN1 SLITRK6 SLC40A1 MANBA SCAMP4 OLFML3 BTBD7 MYBL2 RFC2 SHCBP1 CCDC127 LMNB2 IRS2 PGPEP1 SLITRK5 INHBE ZFP62 TCERG1 GOLGA4 ASAP3 ZNF713 CCNF ENDOV ARRB2 SIPA1L3 RBMS3 LCORL GALNT5 SCN9A H2AC11 PPP1R3C PPP2R3A SVEP1 KCNK2 LRP1 ABCC1 DOP1B IL16 NSD2 H1-2 RGS2 GAS1 ASAH1 CENPF CCND2 TPX2 SLC16A3 WDR81 NET1 PHLDA3 SGO2 ANGPTL2 HS3ST3A1 MCM2 PLXDC2 CEP70 TSPO MEX3D SPTY2D1 GAS2L1 TNFRSF21 CYP1B1 RNPEPL1 MEGF9 PLA2G12A H2AX ADAMTS19 MAFK NDN HERC1 NID2 EVA1C SMOX SLC25A29 SIK1 POFUT3 SLC12A8 ULK1 C5orf24 USP1 IGSF10 PKDCC HERPUD1 SNED1 ASNSD1 WDR6 CDC27 GASK1B GPR85 C1S EXOSC2 DAPK1 C1R STARD3 POP1 NRP1 CDCA5 IGFBP7 CLCF1 RDH10 PAK4 PTGS2 TMCC3 ARHGAP26 ALDH3A1 MKI67 TK1 B3GNT5 NRXN3 PCNX3 LDB1 RNF168 SPAG5 CEP78 HEG1 LUM FOXM1 CDH2 SSR1 RAD54B PTGFRN DGKI NR2F2 SYNPO POLR3B LCOR MAFG APLF CHPF CEBPB CCNL2
Column: msystems.01647-24-s0001.docx-1-Gene

Paper: PMC12327851
